Paper: PMC9322280
Gene lists read by software from the paper's tables and supplementary files (Rummagene). Names were converted to human gene symbols, whatever the organism studied; row order is not kept.

Column: IMCB-100-424-s002.xlsx-Published_Data-Gene
Caption: as published miRNAs experimentally verified through qRT‐PCR, western blot and reporter assay (Supporting Information **1**)  Supplementary Material  Click here for additional data file
Genes (15): ACAT1 LDHA AKT1 MFF PFKM HIF1A TPI1 PKM GAPDH ENO1 HK2 HK1 ALDOA PGAM1 PGK1
